Source: Rummagene, which extracts columns of genes from supplementary tables. Genes are given as human symbols even where the study used another organism, and not in the table's order.

Genes (902): ABI3BP, ACACB, ACKR1, ACP5, ACSL1, ACTB, ADA, ADA2, ADAMTS1, ADAMTS4, ADAMTS6, ADAP2, ADCY4, ADGRL2, AEBP1, AGR2, AHDC1, AHR, AIF1, AIF1L, AKAP7, AKR1C3, ALCAM, ALOX5, ALOX5AP, AMBP, AMY2A, AMZ2, ANGPTL2, ANGPTL4, ANKRD12, ANKRD28, ANKRD29, ANPEP, ANXA4, AP2S1, APBB1IP, APOC1, APOD, APOE, APOLD1, AQP1, AREG, ARID5A, ARID5B, ARL6IP1, ARL6IP6, ARPC2, ARPC5, ARRB2, ASAH1, ASGR1, ATF3, ATOH8, ATP13A3, ATP1B1, ATP1B3, ATP2A3, ATP2B1, ATP5MC3, ATP6V0B, ATP6V1B2, ATP6V1F, AVPR2, BAIAP2, BANF1, BASP1, BCL2A1, BCR, BDKRB2, BGN, BHLHE40, BIRC3, BMP2K, BMP6, BMX, BST2, BTG2, BTN3A2, BTNL9, C11orf96, C19orf33, C1QA, C1QB, C1QC, C1R, C1S, C1orf162, C3, C3AR1, C5AR1, C9orf72, CA4, CALD1, CALHM6, CAPG, CAPZA2, CARD16, CAV1, CAVIN2, CBR1, CBX6, CCDC3, CCDC80, CCL19, CCL21, CCL3, CCL4, CCN1, CCN2, CCND3, CCR1, CD14, CD151, CD163, CD1D, CD300A, CD302, CD320, CD36, CD37, CD4, CD44, CD48, CD52, CD53, CD55, CD58, CD68, CD83, CD84, CD86, CDA, CDH13, CDKN1A, CDKN1B, CEACAM6, CEBPB, CEBPD, CEL, CELA2A, CELA3A, CELA3B, CELF2, CEMIP2, CFB, CFD, CFH, CFTR, CHIC2, CITED2, CKLF, CLDN10, CLDN15, CLDN4, CLEC11A, CLEC12A, CLEC1A, CLEC3B, CLEC4A, CLEC4E, CLEC5A, CLEC7A, CLK1, CLPS, CLU, CMTM3, CNPY3, CNTNAP3B, COBLL1, COL1A1, COL1A2, COL3A1, COL5A1, COL5A2, COL6A1, COL6A2, COL6A3, COL8A1, CORO1A, COTL1, COXFA4L3, CPA1, CPA2, CPB1, CPE, CPNE2, CPNE5, CPVL, CRACDL, CREB5, CREG1, CRIP1, CSF1R, CSF2RA, CSF3R, CSGALNACT2, CSRP2, CST3, CSTA, CTHRC1, CTNNAL1, CTRB1, CTRB2, CTRC, CTSB, CTSC, CTSD, CTSH, CTSS, CTSZ, CX3CL1, CXCL12, CXCL16, CXCL2, CXCL3, CXCL8, CXCR4, CYB5A, CYBA, CYBB, CYGB, CYP1B1, CYRIB, CYTIP, DCN, DDX3Y, DEFB1, DENND3, DEPP1, DHRS3, DIXDC1, DLL4, DMKN, DMXL2, DNAJA1, DNAJB1, DNAJB4, DOCK2, DOCK8, DPYD, DSE, DSTN, DUSP1, DUSP5, EEF1B2, EFEMP1, EFNA1, EFNB2, EGR1, EGR3, EHD4, EIF1AY, EIF4A1, EIF4H, ELF3, ELL2, ELMO1, ELN, EMP1, EMP2, ENO1, ENPP2, EPCAM, EPHX1, EPSTI1, EREG, ETV5, EVI2A, EVI2B, EXOC6, F13A1, F2RL3, F5, F8, FABP4, FABP5, FAM107B, FAM110D, FAM13C, FAM167B, FAM43A, FBLIM1, FBLN1, FBLN2, FBLN5, FBN1, FBP1, FCER1G, FCGR1A, FCGR2A, FCGR2B, FCGR3A, FCN1, FCN3, FERMT3, FGD2, FGF2, FGFR3, FGL2, FGR, FILIP1L, FLNB, FMNL1, FN1, FNIP2, FOS, FOSB, FOSL1, FPR1, FPR3, FRY, FSTL1, FTH1, FTL, FUOM, FXYD2, FXYD3, FYB1, FZD4, GABARAP, GABARAPL1, GADD45A, GADD45B, GASK1B, GATM, GCC2, GCG, GFOD1, GGT5, GIMAP1, GIMAP6, GIMAP7, GJA1, GJA4, GJA5, GK, GLIPR1, GLO1, GLRX, GM2A, GMDS, GMNN, GNA13, GNAL, GNAS, GNG11, GNLY, GNPNAT1, GP2, GPNMB, GPR146, GPR183, GPR34, GPRC5A, GPSM3, GPX1, GPX3, GRB2, GRN, GSN, GSTO1, GSTT1, GUCY1A1, GYPC, H2AC18, H2AC6, HAPLN3, HAVCR2, HBEGF, HCK, HCLS1, HECW2, HERPUD1, HES1, HES4, HEY2, HIF3A, HLA-B, HLA-DMA, HLA-DMB, HLA-DPA1, HLA-DPB1, HLA-DQA1, HLA-DQA2, HLA-DQB1, HLA-DRA, HLA-DRB1, HLA-DRB5, HLA-E, HMBOX1, HMCN1, HMGA1, HMOX1, HNMT, HOXB7, HPCAL1, HSP90AA1, HSPA1A, HSPA1B, HSPB1, HTRA1, ID1, ID2, ID3, IER2, IER3, IFI30, IFI44L, IFI6, IFITM1, IFT25, IGFBP5, IGLL5, IGSF6, IL18, IL1B, IL1RN, IL32, IL33, INHBB, INS, IQGAP2, IRS2, ITGA5, ITGAM, ITGAV, ITGAX, ITGB2, ITIH5, ITPRIP, JAML, JCAD, JUN, JUNB, JUND, KANK3, KCNAB2, KCNJ15, KCNJ2, KCTD12, KDM5D, KDR, KIAA0040, KIAA0930, KIF12, KIFC3, KLF13, KLF2, KLF4, KLF6, KLRD1, KRT18, KRT19, KRT8, KYNU, LACTB, LAIR1, LAPTM4A, LAPTM5, LAT2, LCN2, LCP1, LCP2, LEF1, LEFTY1, LGALS1, LGALS12, LGALS3, LGALS3BP, LGALS4, LGALS9, LIFR, LILRB2, LILRB4, LIPA, LITAF, LNX1, LPXN, LRP1, LRRC32, LSP1, LTBP1, LTBP2, LTBP3, LTBP4, LTC4S, LUM, LY6D, LY6E, LY86, LYZ, MACROH2A1, MAF, MAFB, MAGI1, MAP1B, MAP3K6, MCC, MCEMP1, MCTP1, MED29, MEDAG, MFAP2, MFSD1, MFSD6, MGLL, MGP, MGST1, MIA, MIER2, MKNK2, MMP11, MMP14, MMP2, MMP7, MMRN1, MNDA, MPEG1, MPP1, MRC2, MRPS18C, MRPS6, MS4A4A, MS4A6A, MS4A7, MSR1, MT1E, MT1F, MT1G, MT1M, MT1X, MUC1, MUC6, MX1, MXD1, MYADM, MYBBP1A, MYO1F, MZT2A, NAAA, NAGK, NBL1, NCF1, NCF2, NCK1, NDRG2, NDST1, NDUFA12, NDUFC1, NEURL1B, NEXN, NFATC1, NFKBIA, NFKBIZ, NHLRC3, NICOL1, NID1, NMT1, NNMT, NOSTRIN, NOTCH2, NPC2, NPL, NPM1, NR4A1, NR5A2, NRP2, NTN4, NTS, NUAK1, NUP214, OAS1, OAZ1, OCIAD2, OFD1, OLFM4, OLFML2A, OLR1, OSBPL1A, OSCAR, OSGIN2, PAG1, PAK4, PALLD, PARVG, PAWR, PCOLCE, PCSK1N, PDCD4, PDE2A, PDGFD, PDK4, PDLIM4, PEA15, PERP, PGGHG, PGM2L1, PGM5, PHACTR1, PHLDA1, PHLDA2, PI3, PIAS1, PIK3AP1, PILRA, PIM1, PIP5K1C, PKIG, PKP4, PLA2G1B, PLA2G7, PLAC9, PLAT, PLAUR, PLBD1, PLCB4, PLEK, PLEKHA2, PLIN2, PLPP2, PLVAP, PLXDC2, PLXNA2, PNLIP, PNLIPRP1, PNP, PNRC2, POGLUT3, POLR3G, POSTN, PPDPF, PPFIBP1, PPP1R15A, PPP1R1B, PPP1R21, PPT1, PPY, PRDM1, PRDM11, PRDX1, PRMT2, PROCR, PRSS1, PRSS12, PRSS23, PRSS3, PSAP, PSCA, PSMB10, PTGIS, PTGS2, PTPRC, PTPRCAP, PTPRF, PTPRK, PYCARD, QPCT, RAB20, RAB31, RAB8A, RAC2, RAN, RAP2B, RARRES2, RASSF4, RASSF7, RBM47, RBP1, RBP5, REG1A, REG1B, REG3A, RELB, RFLNB, RGCC, RGS1, RGS11, RGS13, RGS21, RGS22, RHOB, RHOG, RHOQ, RIPK2, RNASE6, RNASET2, RND1, RND3, RNF115, RNF130, RNF144B, RNF149, RNF19B, RPGR, RPL13A, RPL18A, RPL21, RPL27, RPLP0, RPS10, RPS12, RPS26, RPS4Y1, RPSA, RSPO3, RSRP1, RUNX1T1, S100A11, S100A2, S100A4, S100A6, S100A8, S100A9, S100P, SAMD4A, SAMSN1, SAP30, SAT1, SCAPER, SCARB1, SCARF1, SCPEP1, SCTR, SDS, SDSL, SEC14L2, SELENOP, SELP, SELPLG, SEMA4D, SEMA6A, SEMA6B, SERPINA1, SERPINA5, SERPINE1, SERPINE2, SERPINF1, SERPING1, SETBP1, SFRP2, SFRP5, SFT2D2, SGCE, SGMS2, SH3BGRL2, SH3BGRL3, SH3PXD2A, SH3TC1, SIK1, SINHCAF, SIPA1L2, SIRAL2, SKIC3, SLA, SLC11A1, SLC14A1, SLC16A10, SLC1A3, SLC2A3, SLC31A2, SLC3A2, SLC43A2, SLC4A4, SLC6A6, SLC7A2, SLC7A7, SLC8A1, SLCO2B1, SLFN5, SLPI, SMAD3, SMAP2, SMIM10, SMS, SNX10, SOAT1, SOCS2, SOCS3, SOD2, SOD3, SORBS2, SORL1, SOX17, SOX18, SPI1, SPINK1, SPINT1, SPINT2, SPOCK1, SPRED2, SPRY1, SRGN, SRPX, SST, ST6GALNAC1, ST6GALNAC3, STAB1, STC1, STEAP1, STK17B, STK38L, STX11, STXBP2, SULF1, SYBU, SYCN, SYK, SYNJ2, TACC1, TACSTD2, TAGLN, TANC2, TBC1D10A, TBC1D16, TBXAS1, TCIM, TCN2, TECR, TENT5A, TFF2, TFF3, TFPI, TFRC, TGFB1, TGFBI, TGFBR2, TGFBR3, THBS1, THEMIS2, THY1, TIMP1, TIMP3, TIPE1, TLR2, TM4SF1, TM4SF18, TMEM176A, TMEM176B, TMEM204, TMEM273, TMEM63A, TNFAIP3, TNFRSF12A, TNFSF13B, TNS2, TOB1, TOMM7, TPD52L1, TPM2, TPP1, TPSG1, TRA2B, TREM1, TREM2, TSC22D1, TSC22D3, TSPAN12, TSPAN2, TSTD1, TTR, TUBB6, TXN, TXNIP, TYMP, TYROBP, UACA, UBC, UCP2, UHRF2, USP22, VAMP2, VAMP8, VCAM1, VCAN, VEGFA, VIM, VMP1, VSIG4, VSIR, WAS, WASF2, WDR43, WDR74, WEE1, WFDC2, WLS, WSB1, WWTR1, XRRA1, YBX3, ZBTB16, ZBTB20, ZCCHC14, ZCRB1, ZEB2, ZFP36, ZFP36L2, ZNF302, ZNF331, ZNF436, ZNF704
Column: 41467_2025_63801_MOESM5_ESM.xlsx-Markers_for_Endothelial_Cell_Cl-Unnamed_0

Genes (6): C2, C3, C4A, C5, C6, C7
Column: 41467_2025_63801_MOESM5_ESM.xlsx-Markers_for_Endothelial_Cell_Cl-cluster

Genes (912): ABI3BP, ACACB, ACKR1, ACP5, ACSL1, ACTB, ADA, ADA2, ADAMTS1, ADAMTS4, ADAMTS6, ADAP2, ADCY4, ADGRL2, AEBP1, AGR2, AHDC1, AHR, AIF1, AIF1L, AKAP7, AKR1C3, ALCAM, ALOX5, ALOX5AP, AMBP, AMY2A, AMZ2, ANGPTL2, ANGPTL4, ANKRD12, ANKRD28, ANKRD29, ANPEP, ANXA4, AP2S1, APBB1IP, APOC1, APOD, APOE, APOLD1, AQP1, AREG, ARID5A, ARID5B, ARL6IP1, ARL6IP6, ARPC2, ARPC5, ARRB2, ASAH1, ASGR1, ATF3, ATOH8, ATP13A3, ATP1B1, ATP1B3, ATP2A3, ATP2B1, ATP5MC3, ATP6V0B, ATP6V1B2, ATP6V1F, AVPR2, BAIAP2, BANF1, BASP1, BCL2A1, BCR, BDKRB2, BGN, BHLHE40, BIRC3, BMP2K, BMP6, BMX, BST2, BTG2, BTN3A2, BTNL9, C11orf96, C12orf75, C19orf33, C1QA, C1QB, C1QC, C1R, C1S, C1orf162, C3, C3AR1, C5AR1, C9orf72, CA4, CALD1, CALHM6, CAPG, CAPZA2, CARD16, CAV1, CAVIN2, CBR1, CBX6, CCDC3, CCDC80, CCL19, CCL2, CCL3, CCL4, CCN1, CCN2, CCND3, CCR1, CD14, CD151, CD163, CD1D, CD300A, CD302, CD320, CD36, CD37, CD4, CD44, CD48, CD52, CD53, CD55, CD58, CD68, CD83, CD84, CD86, CDA, CDH13, CDKN1A, CDKN1B, CEACAM6, CEBPB, CEBPD, CEL, CELA2A, CELA3A, CELA3B, CELF2, CEMIP2, CFB, CFD, CFH, CFTR, CHIC2, CITED2, CLDN10, CLDN15, CLDN4, CLEC11A, CLEC1A, CLEC3B, CLEC4A, CLEC4E, CLEC5A, CLEC7A, CLK1, CLPS, CLU, CMTM3, CNPY3, CNTNAP3B, COBLL1, COL1A1, COL1A2, COL3A1, COL5A1, COL5A2, COL6A1, COL6A2, COL6A3, COL8A1, CORO1A, COTL1, COXFA4L3, CPA1, CPA2, CPB1, CPE, CPNE2, CPNE5, CPVL, CRACDL, CREB5, CREG1, CRIP1, CSF1R, CSF2RA, CSF3R, CSGALNACT2, CSRP2, CST3, CSTA, CTHRC1, CTNNAL1, CTRB1, CTRB2, CTRC, CTSB, CTSC, CTSD, CTSH, CTSS, CTSZ, CX3CL1, CXCL12, CXCL16, CXCL2, CXCL3, CXCL8, CXCR4, CYB5A, CYBA, CYBB, CYGB, CYP1B1, CYRIB, CYTIP, DCN, DDX3Y, DEFB1, DENND3, DEPP1, DHRS3, DIXDC1, DLL4, DMKN, DMXL2, DNAJA1, DNAJB1, DNAJB4, DOCK2, DOCK8, DPYD, DSE, DSTN, DUSP1, DUSP5, EDN1, EEF1B2, EFEMP1, EFNA1, EFNB2, EGR1, EGR3, EHD4, EIF1AY, EIF4A1, EIF4H, ELF3, ELL2, ELMO1, ELN, EMP1, EMP2, EMP3, ENO1, ENPP2, EPCAM, EPHA4, EPHX1, EPSTI1, EREG, ETV5, EVI2A, EVI2B, EXOC6, F13A1, F2RL3, F5, F8, FABP4, FABP5, FAM107B, FAM110D, FAM13C, FAM167B, FAM43A, FAP, FBLIM1, FBLN1, FBLN2, FBLN5, FBN1, FBP1, FCER1G, FCGR1A, FCGR2A, FCGR2B, FCGR3A, FCN1, FCN3, FERMT3, FGD2, FGF2, FGFR3, FGL2, FGR, FILIP1L, FLNB, FMNL1, FN1, FNIP2, FOS, FOSB, FOSL1, FOXF1, FPR1, FPR3, FRY, FSTL1, FTH1, FTL, FUOM, FXYD2, FXYD3, FYB1, FZD4, GABARAP, GABARAPL1, GADD45A, GADD45B, GASK1B, GATM, GCC2, GCG, GFOD1, GGT5, GIMAP1, GIMAP6, GIMAP7, GJA1, GJA4, GJA5, GK, GLIPR1, GLIPR2, GLO1, GLRX, GM2A, GMDS, GMNN, GNA13, GNAL, GNAS, GNG11, GNLY, GNPNAT1, GP2, GPIHBP1, GPNMB, GPR146, GPR183, GPR34, GPRC5A, GPSM3, GPX1, GPX3, GRB2, GRN, GSN, GSTO1, GSTT1, GUCY1A1, GYPC, H2AC18, H2AC6, HAPLN3, HAVCR2, HBEGF, HCK, HCLS1, HCST, HECW2, HERPUD1, HES1, HES4, HEY2, HIF3A, HLA-B, HLA-DMA, HLA-DMB, HLA-DPA1, HLA-DPB1, HLA-DQA1, HLA-DQA2, HLA-DQB1, HLA-DRA, HLA-DRB1, HLA-DRB5, HLA-E, HMBOX1, HMCN1, HMGA1, HMOX1, HNMT, HOXB7, HPCAL1, HSP90AA1, HSPA1A, HSPA1B, HSPB1, ID1, ID2, ID3, IER2, IER3, IFI30, IFI44L, IFI6, IFIT1, IFITM1, IGFBP5, IGLL5, IGSF6, IL18, IL1B, IL1RN, IL32, IL33, INHBB, INS, IQGAP2, IRS2, ISYNA1, ITGA5, ITGAM, ITGAV, ITGAX, ITGB2, ITIH5, ITPRIP, JAML, JCAD, JCHAIN, JUN, JUNB, JUND, KANK3, KCNAB2, KCNJ15, KCNJ2, KCTD12, KDM5D, KDR, KIAA0040, KIAA0930, KIF12, KIFC3, KLF13, KLF2, KLF4, KLF6, KLRD1, KRT18, KRT19, KRT8, KYNU, LACTB, LAIR1, LAPTM4A, LAPTM5, LAT2, LCN2, LCP1, LCP2, LEF1, LEFTY1, LGALS1, LGALS3, LGALS3BP, LGALS4, LGALS9, LIFR, LILRB2, LILRB4, LIMD2, LIPA, LITAF, LNX1, LPXN, LRP1, LRRC32, LSP1, LST1, LTBP1, LTBP2, LTBP3, LTBP4, LTC4S, LUM, LY6D, LY6E, LY86, LYZ, MACROH2A1, MAF, MAFB, MAGI1, MAP1B, MAP3K6, MCC, MCEMP1, MCTP1, MED29, MEDAG, METRNL, MFAP2, MFSD1, MFSD6, MGLL, MGP, MGST1, MIA, MIER2, MKNK2, MMP11, MMP14, MMP2, MMP28, MMP7, MMRN1, MNDA, MPEG1, MPP1, MRC2, MRPS18C, MRPS6, MS4A4A, MS4A6A, MS4A7, MSR1, MT1E, MT1F, MT1G, MT1M, MT1X, MUC1, MUC6, MX1, MXD1, MYADM, MYBBP1A, MYO1F, MZT2A, NAAA, NAGK, NBL1, NCF1, NCF2, NCK1, NDRG2, NDST1, NDUFA12, NDUFC1, NEURL1B, NEXN, NFATC1, NFKBIA, NFKBIZ, NHLRC3, NICOL1, NID1, NMT1, NNMT, NOSTRIN, NOTCH2, NPC2, NPL, NPM1, NR4A1, NR4A2, NR5A2, NRP2, NTN4, NTS, NUAK1, NUP214, OAS1, OAZ1, OCIAD2, OFD1, OLFM4, OLFML2A, OLR1, OSBPL1A, OSCAR, OSGIN2, PAG1, PAK4, PALLD, PARVG, PAWR, PCOLCE, PCSK1N, PDCD4, PDE2A, PDE4B, PDGFD, PDK4, PDLIM4, PEA15, PERP, PGGHG, PGM2L1, PGM5, PHACTR1, PHLDA1, PHLDA2, PI3, PIAS1, PIK3AP1, PILRA, PIM1, PIP5K1C, PKIG, PKP4, PLA2G1B, PLA2G7, PLAC9, PLAT, PLAUR, PLBD1, PLCB4, PLEK, PLEKHA2, PLIN2, PLPP2, PLVAP, PLXDC2, PLXNA2, PNLIP, PNLIPRP1, PNP, PNRC2, POGLUT3, POSTN, PPDPF, PPFIBP1, PPP1R15A, PPP1R1B, PPP1R21, PPT1, PPY, PRDM1, PRDX1, PRMT2, PROCR, PRSS1, PRSS23, PRSS3, PSAP, PSCA, PSMB10, PTGIS, PTGS2, PTPRC, PTPRCAP, PTPRF, PTPRK, PYCARD, QPCT, RAB20, RAB31, RAB8A, RAC2, RAN, RAP2B, RARRES2, RASSF4, RASSF7, RBM47, RBP1, RBP5, REG1A, REG1B, REG3A, RELB, RFLNB, RGCC, RGS1, RGS10, RGS2, RHOB, RHOG, RHOQ, RIPK2, RNASE6, RNASET2, RND1, RND3, RNF115, RNF130, RNF144B, RNF149, RNF19B, RPGR, RPL13A, RPL18A, RPL21, RPL27, RPLP0, RPS10, RPS12, RPS26, RPS4Y1, RPSA, RSPO3, RSRP1, RUNX1T1, S100A11, S100A2, S100A4, S100A6, S100A8, S100A9, S100P, SAMD4A, SAMSN1, SAP30, SAT1, SCAPER, SCARB1, SCARF1, SCPEP1, SCTR, SDS, SDSL, SEC14L2, SELENOP, SELP, SELPLG, SEMA4D, SEMA6A, SEMA6B, SERPINA1, SERPINA5, SERPINE1, SERPINE2, SERPINF1, SERPING1, SETBP1, SFRP2, SFRP5, SFT2D2, SGCE, SGMS2, SH3BGRL2, SH3BGRL3, SH3PXD2A, SH3TC1, SH3YL1, SIK1, SINHCAF, SIPA1L2, SIRAL2, SKIC3, SLA, SLC11A1, SLC14A1, SLC16A10, SLC1A3, SLC2A3, SLC31A2, SLC3A2, SLC43A2, SLC4A4, SLC6A6, SLC7A2, SLC7A7, SLC8A1, SLCO2B1, SLFN5, SLPI, SMAD3, SMAP2, SMIM10, SMS, SNX10, SOAT1, SOCS2, SOCS3, SOD2, SOD3, SORBS2, SORL1, SOX17, SOX18, SPI1, SPINK1, SPINT1, SPINT2, SPOCK1, SPRED2, SPRY1, SRGN, SRPX, SST, ST6GALNAC1, ST6GALNAC3, STAB1, STC1, STEAP1, STK17B, STK38L, STX11, STXBP2, SULF1, SYBU, SYCN, SYK, SYNJ2, TACC1, TACSTD2, TAGLN, TANC2, TBC1D10A, TBC1D16, TBXAS1, TCIM, TCN2, TECR, TENT5A, TFF2, TFF3, TFPI, TFRC, TGFB1, TGFBI, TGFBR2, TGFBR3, THBS1, THEMIS2, THY1, TIMP1, TIMP3, TIPE1, TLR2, TM4SF1, TM4SF18, TMEM176A, TMEM176B, TMEM204, TMEM273, TMEM63A, TMT1A, TNFAIP3, TNFRSF12A, TNFSF13B, TNS2, TOB1, TOMM7, TOX2, TPD52L1, TPM2, TPP1, TRA2B, TREM1, TREM2, TSC22D1, TSC22D3, TSPAN12, TSPAN2, TSTD1, TTR, TUBB6, TXN, TXNIP, TYMP, TYROBP, UACA, UBC, UCP2, UHRF2, USP22, VAMP2, VAMP8, VCAM1, VCAN, VEGFA, VIM, VMP1, VSIG4, VSIR, WAS, WASF2, WDR43, WDR74, WEE1, WFDC2, WLS, WSB1, WWTR1, XRRA1, YBX3, ZBTB16, ZBTB20, ZCCHC14, ZCRB1, ZEB2, ZFP36, ZFP36L2, ZNF302, ZNF331, ZNF436, ZNF704
Column: 41467_2025_63801_MOESM5_ESM.xlsx-Markers_for_Endothelial_Cell_Cl-gene

Paper: PMC12484573
